Gene lists read by software from the paper's tables and supplementary files (Rummagene). Names were converted to human gene symbols, whatever the organism studied; row order is not kept.

Genes (66): AHR, ANKRD11, AR, ARNT, ATF2, ATF3, CDH8, CEBPB, CTCF, CUX1, E2F1, E2F4, ELK1, ETS1, FOS, FOXN3, FOXO3, FOXO4, GATA2, HIF1A, HLX, HOXA9, IRF3, IRX3, JUN, JUNB, LRRFIP1, MECP2, METTL3, MXI1, MYC, MZF1, NANOG, NFATC1, NFATC2, NFATC3, NFATC4, NFE2L2, NFIL3, NFKB1, POU5F1, RELA, RPRD1B, SP1, SPI1, STAT1, STAT2, STAT3, STAT4, STAT5A, STAT5B, STAT6, TCF20, TF, TFAP2A, TFAP2B, THRA, TP53, VDR, WT1, YBX1, YY1, ZMYND8, ZNF148, ZNF202, ZNF384
Column: 41392_2025_2279_MOESM7_ESM.xlsx-Suppl_Table_7-Wave_2

Genes (39): ABCA1, ABCB8, AKT1, ATP2A3, BICD2, BNIP3L, BRAF, BRD8, CCNB1, CDK1, CDK4, CDK6, CRYAB, CXCL8, CYP1B1, DUSP1, ECT2, EGFR, GAP43, GDF15, GJA1, IL1B, IL6, IRF3, KIF2A, MAPK1, MMP1, MMP3, NME1, PDK1, PIM1, PIM2, PLK1, PRKCA, PRKCD, PTGS2, RBL2, SGK1, SOD1
Column: 41392_2025_2279_MOESM7_ESM.xlsx-Suppl_Table_7-Unnamed_10

Genes (51): BCL2A1, CCL20, CCND1, CD248, CKB, CNN1, COL3A1, CPA4, CSF3, CXCL8, DUSP5, DUSP6, EGR1, EGR3, EMP1, ETV1, ETV5, EVI2B, FOS, FOSL1, FSTL3, GASK1B, GJB2, GPR3, HBEGF, HMGA1, HSPB7, IFI30, IL11, IL1B, LIF, MAFF, MSTN, MXRA8, MYL9, PHLDA1, RRAD, SERPIND1, SH2B3, SPRED3, SPRY2, SPRY4, STC1, STX1A, TAGLN, THBD, TMEM158, TRIB2, UBALD2, VSIR, YES1
Column: 41392_2025_2279_MOESM7_ESM.xlsx-Suppl_Table_7-Wave_3

Genes (395): ABCA1, ABCB8, ABHD17C, ABI3, ABLIM1, ABTB3, ACOX3, ADGRL4, AFF4, AHDC1, ALS2, ANKRD13A, ARAF, ARHGAP31, ARHGAP32, ARHGEF11, ARHGEF4, ARID4B, ARK2N, ATF1, ATN1, ATP2A3, ATP6V1D, BAD, BCL10, BCL7C, BCL9, BICD2, BLTP1, BLTP2, BLTP3B, BNIP3L, BPGM, BRAF, BRD8, BRD9, BSDC1, C1GALT1C1, C1S, C1orf198, C2CD2L, C9orf40, CAB39, CAP2, CC2D1A, CCNT1, CD2BP2, CD320, CD99L2, CDC42SE2, CDK5RAP1, CEP250, CEP97, CERT1, CHD2, CIRSR, CLASP2, CLIC6, CLIP2, CMTM6, CNN1, COIL, COL22A1, COL5A1, COQ8B, CORO1A, CPNE8, CPVL, CRIPT, CRYAB, CRYBG3, CRYL1, CSNK1G3, CTCF, CTTNBP2NL, CXCL1, CXCL5, CXCL8, CYP1B1, DAPK3, DCBLD1, DCTD, DCTPP1, DCUN1D1, DCUN1D3, DENND4A, DESI2, DHX37, DNTTIP1, DOK1, DOP1B, DOT1L, DPP9, DTWD1, ECT2, EGFR, EGLN1, EHHADH, EIF1AD, EIF4E2, EIF4EBP1, EIF4ENIF1, EIPR1, EML2, ENDOG, ESM1, EXOSC1, FAM168A, FAM169A, FAM20A, FAM20C, FBLN1, FCHO2, FILIP1L, FMC1, FNBP1, FSD1, FSIP2, FTSJ1, FZD6, GALNT5, GAP43, GCFC2, GDF15, GFM2, GGA3, GJA1, GLRX, GLT8D2, GPRC5A, GPRIN1, GSTM4, GSTT1, GTF2B, GTF2H1, H1-4, H2BC1, H3C15, HCLS1, HDAC8, HEATR6, HSPA12A, HYI, IDI1, IFIT2, IGFBP4, IL11, IL1B, IL24, IL6, INTS10, IQSEC2, IRF3, IRS1, ITFG1, ITPRIP, JAK1, KATNA1, KDM4A, KIF1B, KIF2A, KIF7, KLC4, KLHL42, KMT2A, KMT2D, KRT1, KRT7, KRT84, KYAT1, LCP1, LDLRAP1, LEO1, LGR4, LRSAM1, LTBP4, LTV1, MALSU1, MAN2A2, MAP3K6, MAP4K5, MAPK12, MATN2, MAX, MB21D2, MBLAC2, MCRIP2, MED16, MIOS, MIS12, MLKL, MLLT1, MMP1, MMP3, MORF4L1, MRPS2, MRPS6, MRTFA, MT1X, MTCL1, MTMR1, MVK, MYL9, MYO19, NCAPD3, NCOA7, NCOR2, NEGR1, NEK1, NEK9, NEMF, NFATC4, NFIA, NME1, NMI, NOP16, NOPCHAP1, NR2C2, NSD3, NSRP1, NUF2, OCRL, OSBP2, OSBPL3, OSBPL5, PAIP2, PAK1IP1, PAPPA, PARP10, PARP12, PAXIP1, PCDHGA9, PCF11, PDCD10, PDCD11, PDE6D, PDGFRB, PDXP, PEAK1, PEG10, PHF23, PI4KB, PIK3R4, PIP4P1, PJA2, PLAU, PLEKHO1, PLIN2, PLS1, PM20D2, PNO1, PNPLA8, PNPO, POC5, POLA2, POLD3, POLG, POLR2G, POLR3A, POTEI, PPAN, PPCS, PPFIA4, PPIE, PPIL1, PPP1R11, PPP6R1, PRIM2, PRKACB, PRKAR1B, PRMT3, PRPH, PRPS1, PRUNE2, PTGR3, PTGS2, PUDP, QKI, QSER1, RAB3D, RASA2, RBBP9, RBL2, RBM27, RBM34, RBM5, RBM7, RDH10, RDH13, REEP4, RETREG3, RHOB, RICTOR, RIMOC1, RMI1, RNASEH2B, RNF113A, RRAD, RTF2, S100A8, SACS, SAMD1, SAP18, SCLY, SDSL, SERPINB2, SESN2, SETD1A, SFRP1, SH2D4A, SHROOM1, SIRPA, SIRT6, SLC25A40, SLC44A2, SLC7A5, SLC7A6, SLX9, SMC6, SMG1, SMNDC1, SNX24, SOD1, SPATS2, SPEG, SPG11, SPOUT1, SPRED2, SPRY4, SSX2IP, STIM2, STRIP2, SURF1, SYNC, SYNE1, SYTL2, TACC2, TACC3, TAF9B, TANC1, TARBP2, TASOR2, TBC1D2, TCP11L1, TDP1, TELO2, THBD, THTPA, TICRR, TIMM17A, TIMP2, TMT1A, TNFAIP6, TNFRSF10C, TNFRSF10D, TNIK, TNS2, TPTEP2-CSNK1E, TRAPPC4, TRIM21, TRIO, TTC4, TTN, UBE2G1, UBE2H, UBFD1, UBL7, UNG, UPP1, URI1, USE1, USP28, USP42, UTP6, VASN, VPS26B, VPS37B, VPS52, WAC, WASF2, WDR44, WDR55, WNT5A, XPO6, YY1, ZC3H11A, ZFP91, ZFYVE1, ZHX1, ZHX3, ZKSCAN1, ZNF219, ZNF280C, ZNF740, ZSCAN18
Column: 41392_2025_2279_MOESM7_ESM.xlsx-Suppl_Table_7-Unnamed_16; 41392_2025_2279_MOESM7_ESM.xlsx-Suppl_Table_7-Wave_4

Genes (83): AKT1, AKT1S1, AKT2, ATM, ATR, AURKA, CAMK2A, CAMK2B, CAMK2G, CCNB1, CDK1, CDK12, CDK2, CDK4, CDK5, CDK6, CDK7, CDK9, CSNK1A1, CSNK2A1, CSNK2A2, DAPK3, DEPTOR, DUSP1, DUSP4, DYRK3, GSK3B, HIPK2, LIMK1, LIMK2, MAP2K1, MAP2K2, MAP3K7, MAPK1, MAPK14, MAPK3, MAPKAPK2, MARK2, MLST8, MTOR, NME1, PAK1, PDK1, PDK2, PDK3, PDK4, PDP1, PDPK1, PIM1, PIM2, PIM3, PLK1, PPP1CA, PPP2CA, PPP2CB, PPP3CA, PPP3CB, PPP3CC, PPP3R1, PRKAA1, PRKACA, PRKCA, PRKCD, PRKCI, PRKCQ, PRKCZ, PRKD1, PRKD2, PRKG1, PTPRE, ROCK2, RPS6KA1, RPS6KA3, RPS6KB1, RPTOR, SGK1, SMG1, SRPK2, TBK1, TESK1, WNK1, WNK2, WNK4
Column: 41392_2025_2279_MOESM7_ESM.xlsx-Suppl_Table_7-Unnamed_20

Genes (95): AKT1, AKT2, ARAF, ATM, ATR, AURKB, BRAF, CAMK2A, CAMK2B, CAMK2G, CAMKK2, CDC7, CDK1, CDK12, CDK2, CDK5, CDK5R1, CDK7, CDK9, CHEK1, CHEK2, CLK1, CLK2, CSNK1A1, CSNK1D, CSNK2A1, DAPK3, DYRK1A, DYRK2, DYRK3, GRK2, GSK3B, GTF2F1, LIMK1, LIMK2, MAP3K7, MAPK1, MAPK12, MAPK14, MAPK3, MAPK7, MAPK8, MAPK9, MAPKAPK2, MTOR, NEK2, NME1, PAK1, PAK5, PIM1, PIM2, PIM3, PLK1, PPP2CA, PPP2CB, PPP3CA, PPP3CB, PPP3CC, PPP3R1, PRKAA1, PRKAA2, PRKAB1, PRKAB2, PRKACA, PRKACB, PRKACG, PRKAG1, PRKAG2, PRKAG3, PRKAR2B, PRKCA, PRKCD, PRKCE, PRKCI, PRKCQ, PRKD1, PRKD2, PRKDC, PRKG1, RAF1, ROCK2, RPS6KA1, RPS6KA2, RPS6KA3, RPS6KB1, SGK1, SIK1, STK38, TBK1, TESK1, TTBK1, ULK3, WNK1, WNK2, WNK4
Column: 41392_2025_2279_MOESM7_ESM.xlsx-Suppl_Table_7-Unnamed_29

Genes (73): ABCA1, AR, ATF2, ATF3, ATM, ATP2A3, ATR, BRAF, CAMK2B, CDK5, CEBPB, CHEK2, CUX1, CXCL1, CXCL5, CXCL8, DUSP3, DUSP4, ETS1, FOS, FOXO3, FOXO4, GDF15, HIF1A, HIPK2, IL1B, IL6, IRF3, JAK1, JAK2, JUN, JUNB, KDM1A, KIF2A, MAPK14, MAPK7, MMP1, MMP3, NFATC1, NFATC2, NFATC3, NFATC4, NFE2L2, NFKB1, NOTCH1, PIM1, PLAU, PPP2CA, PPP2CB, PRKCD, PTGS2, RAF1, RBL2, RELA, RET, RPS6KB1, RUNX1, SOD1, SP1, STAT1, STAT2, STAT3, STAT4, STAT5A, STAT5B, STAT6, TBK1, TCF20, THBD, TP53, WT1, ZNF148, ZNF384
Column: 41392_2025_2279_MOESM8_ESM.xlsx-Suppl_Table_8-Signature_UP_by_layers

Genes (20): ADD2, ARRB1, BAD, BAG3, CTNND1, CUX1, DYNC1LI1, EGLN1, EPS15, ERF, HTT, MARCKSL1, OPTN, PLCB3, PML, PNKP, RBL2, SMC1A, SRPK2, TRIM28
Column: 41392_2025_2279_MOESM8_ESM.xlsx-Suppl_Table_8-Unnamed_3

Genes (9): BCL2A1, CCND1, CDKN1A, CDKN2A, CXCL8, DUSP5, FOS, IL1B, THBD
Column: 41392_2025_2279_MOESM8_ESM.xlsx-Suppl_Table_8-Unnamed_7

Genes (39): AKT1, ANKRD11, AURKA, AURKB, CAMK2A, CCNB1, CDC7, CDK1, CDK2, CDK4, CDK6, CDK7, CSNK2A1, CSNK2A2, E2F1, E2F4, ECT2, GAP43, GSK3B, HLX, IRS1, MAPK9, MAPKAPK2, MYC, PAK1, PDK4, PLK1, POU5F1, PPP3CA, PPP3CB, PPP3R1, PRKACA, PRKCA, PRKG1, RPRD1B, RPS6KA1, SGK1, SMG1, ZNF202
Column: 41392_2025_2279_MOESM8_ESM.xlsx-Suppl_Table_8-Signature_DN_by_layers

Genes (38): AKT1S1, ARID1A, ARMC10, BAD, CARHSP1, CDC25B, CDK1, CDK7, EFHD2, FLNA, GFPT1, H1-4, HDAC1, IRS1, KIFC1, KPNA2, LMNB1, LMO7, MAP4, MAPT, MARCKS, MCM2, MDC1, NCAPG, NDRG1, NME1, NUCKS1, PAICS, PDHA1, PKM, PLCB3, PSIP1, PTPN2, RANBP3, STMN1, TBC1D4, TOP1, UPF1
Column: 41392_2025_2279_MOESM8_ESM.xlsx-Suppl_Table_8-Unnamed_14

Genes (1971): A2M, ABCA1, ABCA12, ABCA3, ABCA8, ABCC3, ABI3BP, ABTB1, ACACB, ACADM, ACADVL, ACAN, ACAT2, ACBD7, ACE, ACER2, ACLY, ACOT7, ACP3, ACP5, ACSL1, ACSL3, ACTA1, ACTA2, ACTBL2, ACTC1, ACTL6A, ACTN1, ACTN4, ADAM10, ADAM17, ADAMTS1, ADAMTS4, ADAMTS5, ADAMTS7, ADAMTSL3, ADAMTSL4, ADCY3, ADCY6, ADGRG1, ADH5, ADIPOQ, ADM, ADM2, ADTRP, AGAP3, AGO2, AGRN, AGT, AGTR1, AHNAK, AHNAK2, AHR, AJUBA, AK5, AKAP12, AKR1B1, AKR1C2, AKR1C3, AKT1, ALDH1A3, ALDH1L2, ALDH2, ALDH3A1, ALDH6A1, ALG10, ALKBH2, ALOX15B, ALOX5AP, ALPL, ALS2CL, AMPD3, ANGPT2, ANGPTL2, ANGPTL4, ANKRD1, ANKRD9, ANLN, ANO2, ANOS1, ANP32B, ANXA3, AOX1, APCDD1, APLN, APLP1, APOA1, APOBEC3B, APOC1, APOD, APOE, APOL1, APOL2, APOLD1, APP, AQP1, AQP3, ARFGEF3, ARG1, ARG2, ARHGAP11A, ARHGAP11B, ARHGAP19, ARHGAP24, ARHGAP33, ARHGDIB, ARHGEF16, ARHGEF2, ARHGEF25, ARID3A, ARID5B, ARL13B, ARL4A, ARL6IP1, ARL6IP5, ARL8B, ARNT2, ARSG, ASB2, ASF1B, ASIC3, ASPM, ASXL1, ATAD2, ATF3, ATF5, ATF6, ATG2A, ATG3, ATG5, ATG7, ATG9A, ATM, ATOH8, ATOSA, ATOSB, ATP13A2, ATP1A1, ATP2A2, ATP2A3, ATP2B1, ATP2B4, ATP5IF1, ATP6AP1, ATP6V0A1, ATP6V0A4, ATP6V0E2, ATP6V1F, ATP6V1G1, ATP6V1H, ATR, ATRX, AUNIP, AURKA, AURKB, AUTS2, AXL, B2M, B3GALNT1, B3GALT2, B3GAT1, B3GNT2, BACE1, BAK1, BARD1, BAX, BBC3, BCAT1, BCL2, BCL2A1, BCL2L1, BCL2L2, BCL3, BCL6, BCORL1, BEAN1, BECN1, BEGAIN, BFSP1, BGN, BHLHE40, BHLHE41, BID, BIRC3, BIRC5, BLM, BMF, BMI1, BMP1, BMP2, BMP4, BMP5, BMP7, BNIP3L, BOD1, BOK, BORA, BRAF, BRCA1, BRCA2, BRD4, BRI3, BSG, BST2, BTBD10, BTG2, BTK, BUB1, BUB1B, C1QBP, C1QL1, C1QTNF6, C1R, C1RL, C1S, C3, C5, CA11, CA12, CABLES2, CALCA, CALCRL, CALR, CALU, CAMK2A, CAMK2B, CAMK4, CASKIN1, CASP1, CASP10, CASP3, CASP8AP2, CAST, CAV1, CAV2, CAVIN1, CBLN2, CBS, CBX1, CBX2, CBX3, CBX5, CBX7, CCDC150, CCDC167, CCDC18, CCDC34, CCDC80, CCDC86, CCDC88C, CCL1, CCL11, CCL2, CCL20, CCL3, CCL4, CCL5, CCL7, CCL8, CCN1, CCN2, CCNA1, CCNA2, CCNB1, CCNB2, CCND1, CCND2, CCND3, CCNE1, CCNE2, CCNF, CCNG1, CCNO, CCT5, CD177, CD34, CD36, CD37, CD44, CD63, CD74, CD82, CD93, CD99L2, CDC20, CDC25A, CDC25B, CDC25C, CDC42, CDC42BPG, CDC42SE1, CDC45, CDC50A, CDC7, CDCA2, CDCA3, CDCA5, CDCA7, CDCA7L, CDCA8, CDH4, CDH5, CDIP1, CDK1, CDK17, CDK18, CDK2, CDK2AP1, CDK4, CDK5, CDK5RAP2, CDK6, CDKAL1, CDKN1A, CDKN1B, CDKN1C, CDKN2A, CDKN2AIP, CDKN2B, CDKN2C, CDKN2D, CDKN3, CDS2, CDT1, CEBPA, CEBPB, CEL, CELSR2, CELSR3, CEMIP, CENPA, CENPE, CENPF, CENPH, CENPI, CENPK, CENPM, CENPN, CENPO, CENPU, CENPW, CEP128, CEP152, CEP55, CEP78, CERS1, CERS5, CES3, CFD, CFDP1, CFI, CGAS, CHAF1A, CHAF1B, CHD1L, CHD5, CHEK1, CHEK2, CHI3L1, CHN1, CHODL, CHPF2, CHRNA5, CHRNA9, CHST2, CHTF18, CIP2A, CIT, CITED2, CITED4, CKAP2, CKAP2L, CKB, CKS1B, CKS2, CLDN1, CLEC14A, CLIC3, CLIP3, CLPTM1, CLSTN2, CLTB, CLU, CMKLR2, CMYA5, CNIH3, CNOT12, CNOT6, CNTNAP1, CNTRL, COL10A1, COL12A1, COL14A1, COL15A1, COL19A1, COL1A2, COL24A1, COL2A1, COL3A1, COL4A1, COL4A2, COL4A4, COL4A5, COL4A6, COL5A1, COL5A3, COL6A1, COL6A2, COL7A1, COL8A1, COL8A2, COLEC12, COMP, COPS5, COQ3, CORO1A, COTL1, COX17, COX6A2, CPA4, CPAP, CPEB1, CPEB2, CPM, CPQ, CPT1C, CRABP2, CREG1, CRELD1, CRIM1, CRLF1, CROT, CRYAB, CSF1, CSF2, CSF3, CSPG4, CSRP1, CSRP2, CST3, CSTB, CTDSP2, CTDSPL, CTHRC1, CTNNAL1, CTNNB1, CTSB, CTSD, CTSH, CTSS, CTSZ, CUX1, CX3CL1, CXADR, CXCL1, CXCL10, CXCL11, CXCL12, CXCL14, CXCL16, CXCL2, CXCL3, CXCL5, CXCL6, CXCL8, CXCL9, CXCR2, CXCR4, CXXC4, CYB561A3, CYBB, CYBRD1, CYFIP2, CYGB, CYP1B1, CYP26B1, DAPK2, DAPP1, DBF4, DBF4B, DCBLD2, DCLK1, DCLRE1C, DDB2, DDIAS, DDIT3, DDIT4, DDR2, DDRGK1, DDX10, DDX11, DDX21, DDX49, DDX5, DEK, DEPDC1, DEPDC1B, DEPP1, DGAT2, DHCR24, DHRS13, DHRS3, DIAPH3, DICER1, DIO2, DKC1, DKK1, DKK2, DKK3, DLG3, DLGAP5, DLX3, DMC1, DMKN, DMRTA1, DNA2, DNAI3, DNAJC2, DNAJC6, DNASE2, DNM1L, DNMT1, DNMT3A, DNMT3B, DOCK11, DOCK8, DOCK9, DPP4, DPYD, DPYSL3, DRAXIN, DRC4, DSCC1, DSE, DSP, DST, DUSP1, DUSP5, DUT, DYSF, E2F1, E2F2, E2F7, EBI3, EBNA1BP2, ECHDC2, ECM1, ECT2, EDN1, EDNRA, EFEMP1, EFEMP2, EFHD1, EFHD2, EFNB3, EGF, EGFR, EGR1, EGR2, EHD1, EHD2, EHF, EIF3F, EIF4A2, EIF4EBP1, ELAVL1, ELK3, ELMOD1, ELN, ELOVL2, ELOVL6, ELP4, EMCN, EME1, EMG1, EMILIN1, EML6, EMP1, EMP2, ENC1, ENDOD1, ENG, ENO2, ENO3, ENOX1, ENPP2, ENPP4, ENTREP1, EP300, EP400, EPB41L2, EPHB1, EPHB2, EPHX1, EPN3, EPPK1, EPSTI1, ERBB2, ERCC1, ERCC6L, ERG, ERN1, ESAM, ESCO2, ESM1, ESPL1, ESR1, ETNK1, ETS2, ETV1, ETV4, EXO1, EXOSC8, EYA2, EYS, EZH2, F10, F11R, FABP4, FABP5, FADS3, FAM133B, FAM171A2, FAM177A1, FAM234B, FAM3C, FANCA, FANCB, FANCC, FANCD2, FANCE, FANCG, FANCI, FAS, FASLG, FBLN5, FBN1, FBXO32, FBXO43, FBXO5, FCGRT, FEN1, FGF1, FGF18, FGF2, FGFR2, FGFR3, FGFR4, FHL2, FICD, FIGN, FILIP1L, FKBP10, FLNA, FLNC, FLVCR2, FN1, FNDC1, FNDC3B, FNDC4, FOLR3, FOS, FOSB, FOSL1, FOXA1, FOXE1, FOXM1, FOXO1, FOXO3, FOXO4, FOXP1, FRAS1, FRMD8, FRZB, FSCN1, FST, FSTL1, FSTL3, FTH1, G0S2, G2E3, G6PD, GAA, GABPA, GABPB1, GABRQ, GADD45A, GADD45B, GADD45G, GADD45GIP1, GALNT10, GALNT12, GALNT18, GAMT, GAP43, GAS1, GAS2L3, GAS6, GATA4, GATA6, GBA1, GBE1, GBP1, GBP2, GCLM, GDF15, GDNF, GEN1, GGCT, GGH, GHR, GINS2, GINS4, GLB1, GLRB, GLRX, GLUL, GM2A, GMDS, GMNN, GNAO1, GNG11, GNL3, GNPNAT1, GOLGA8A, GOLGB1, GOT1, GPATCH4, GPC3, GPNMB, GPR155, GPR19, GPRC5A, GPSM2, GPX1, GRB10, GRIA4, GRK4, GRN, GRWD1, GSK3B, GSN, GSTM1, GTPBP4, GTSE1, GUSB, H2AX, H3-3B, HADHA, HAS2, HASPIN, HAUS8, HAVCR2, HBP1, HCN3, HDAC1, HDAC11, HDAC2, HDAC4, HDAC6, HDGF, HEG1, HELLS, HEPHL1, HERC5, HES1, HES2, HES4, HEXA, HEY1, HGF, HGSNAT, HHEX, HIF1A, HIVEP3, HJURP, HK2, HKDC1, HLA-A, HLA-B, HLA-C, HLA-DMA, HLA-E, HLA-F, HMBS, HMGA1, HMGA2, HMGB1, HMGB2, HMMR, HMOX1, HNRNPAB, HNRNPC, HNRNPD, HNRNPR, HOPX, HPCAL1, HPSE, HRAS, HSD17B14, HSD3B7, HSF1, HSP90AA1, HSPA1A, HSPA4L, HSPA5, HSPA6, HSPA9, HSPB1, HSPB7, HSPB8, HSPD1, HSPG2, HTR1D, HTRA3, ICAM1, ICAM5, ID1, ID2, ID3, ID4, IDH1, IDH2, IDO1, IDS, IDUA, IER2, IER5, IFI16, IFI27, IFI30, IFI44, IFI44L, IFI6, IFIT2, IFITM1, IFITM10, IFNG, IFNGR1, IFNGR2, IGF1, IGF1R, IGF2, IGF2BP2, IGFBP1, IGFBP2, IGFBP3, IGFBP4, IGFBP5, IGFBP6, IGFBP7, IGFLR1, IL10, IL11, IL12A, IL13, IL15, IL16, IL18, IL1A, IL1B, IL1RAP, IL1RN, IL2, IL23A, IL32, IL4, IL6, IL7, IMPA2, INCENP, ING1, ING3, INHBA, INHBB, INPPL1, INSIG1, IPO11, IPO4, IQGAP3, IRAK1, IRAK1BP1, IRF1, IRF2BP2, IRF3, IRF5, IRF6, IRF7, IRF9, IRS1, ISG15, ISG20, ITFG2, ITGA1, ITGA2, ITGA3, ITGA4, ITGA5, ITGA7, ITGB1, ITGB3, ITGB4, ITGB8, ITPR1, JAG1, JAG2, JAK1, JAK2, JDP2, JUN, JUNB, KANK2, KAT2B, KAT6A, KCNC4, KCNH3, KCNJ8, KCNK2, KCNN3, KCNN4, KCTD3, KDM1A, KDM2B, KDM4A, KDM4B, KDM4D, KDM5B, KDM6B, KDR, KEAP1, KIAA0513, KIAA1671, KIF11, KIF14, KIF15, KIF18A, KIF18B, KIF20A, KIF20B, KIF22, KIF23, KIF24, KIF2C, KIF4A, KIF4B, KIFC1, KIFC2, KITLG, KL, KLF15, KLF2, KLF4, KLHL21, KLHL24, KLHL3, KLHL4, KLHL5, KLK3, KMT5A, KNL1, KNSTRN, KPNA1, KPNA2, KRAS, KRT17, KRT7, KSR1, L1CAM, LAMA4, LAMA5, LAMB1, LAMC1, LAMC2, LAMP2, LARP6, LAT2, LAYN, LBR, LCAT, LCP1, LDAF1, LDB2, LDB3, LDHA, LDLR, LENG1, LEP, LEPR, LFNG, LGALS3BP, LGALS9, LGI2, LIF, LIFR, LIG3, LIMA1, LIMD1, LIMK1, LIN9, LIPE, LIX1L, LMCD1, LMNA, LMNB1, LMNB2, LMO2, LONRF2, LOX, LOXL1, LOXL2, LOXL4, LPAR1, LPAR2, LPAR3, LPAR6, LPL, LPP, LRCH4, LRP1, LRRC32, LSM6, LSMEM1, LSP1, LTB4R, LTBP1, LTBP2, LXN, LYAR, LYST, MAD2L1, MAGI3, MAML1, MAMLD1, MAN2A1, MANBA, MAOA, MAP1B, MAP1LC3A, MAP2, MAP2K1, MAP2K2, MAP2K3, MAP2K6, MAP2K7, MAP3K14, MAP3K20, MAP3K6, MAP3K7CL, MAP3K9, MAP4K1, MAPK1, MAPK11, MAPK14, MAPK3, MAPK8, MAPK9, MAPKBP1, MARCKS, MAST1, MASTL, MATN2, MBOAT1, MCAM, MCL1, MCM10, MCM2, MCM3, MCM4, MCM5, MCM6, MCM7, MCOLN1, MDC1, MDGA1, MDM2, ME2, MECOM, MECP2, MEGF6, MELK, MEOX2, METTL4, MFAP4, MFAP5, MFN1, MFN2, MFSD6, MGP, MICA, MICALL2, MICB, MIF, MIIP, MIS18A, MITF, MIX23, MKI67, MMD, MMP1, MMP10, MMP11, MMP12, MMP13, MMP14, MMP15, MMP2, MMP24, MMP3, MMP7, MMP8, MMP9, MND1, MNS1, MOXD1, MPZL1, MPZL3, MR1, MRC2, MRTO4, MSC, MSH2, MSH6, MSL2, MSLN, MSMO1, MSX2, MT1M, MT2A, MTFP1, MTFR2, MTHFD1, MTOR, MTURN, MUC1, MVK, MVP, MX1, MXD1, MXD3, MXD4, MYBL2, MYC, MYCN, MYCT1, MYH9, MYL1, MYL9, MYLK, MYO1D, MYOZ2, NAGK, NANOG, NAPA, NBEAL1, NBL1, NCAPD2, NCAPG, NCAPG2, NCAPH, NCF2, NCOA2, NDC1, NDC80, NECTIN4, NEDD1, NEDD8, NEDD9, NEIL3, NEK2, NEK6, NENF, NES, NEURL1B, NFASC, NFAT5, NFATC1, NFE2L2, NFE2L3, NFIA, NFKB1, NFKBIA, NFXL1, NFYB, NGF, NHERF2, NHLRC2, NHSL1, NID1, NINJ1, NIPAL4, NIPSNAP2, NLRC5, NLRP3, NLRX1, NMNAT2, NMRK1, NOC2L, NOL12, NOL3, NOP16, NOS2, NOS3, NOSTRIN, NOTCH1, NOTCH3, NOX1, NOX4, NPC2, NPEPPS, NPM1, NPPA, NPPC, NPR3, NPTXR, NQO1, NR1H3, NR2E1, NR3C2, NRAS, NRBP2, NRCAM, NRG1, NRP1, NSG1, NT5C, NTM, NTN1, NUDT1, NUF2, NUP210, NUP35, NUP88, NUPR1, NUSAP1, OAS1, OAS2, OASL, OGG1, OIP5, OLAH, OLFML2A, OLFML3, OLR1, OPTN, ORAI3, ORC1, ORC3, ORC6, OSBPL1A, OTUD1, OXCT1, OXTR, P4HA2, PABPC1, PABPN1, PADI2, PAICS, PAK1IP1, PALLD, PAM, PAPPA, PAQR4, PAQR7, PARD6A, PARP1, PARP12, PARP14, PARP3, PARP9, PARPBP, PATZ1, PAXX, PBK, PBXIP1, PCDHB12, PCGF2, PCLAF, PCNA, PCSK1N, PCSK5, PDE2A, PDE4B, PDE4C, PDE9A, PDGFA, PDGFB, PDGFC, PDGFRB, PDK4, PDLIM1, PDLIM4, PDLIM5, PDXK, PEBP1, PECAM1, PERP, PF4, PFAS, PGF, PGR, PHF19, PHGDH, PHLDB1, PHOSPHO1, PI3, PIDD1, PIEZO1, PIF1, PIK3CG, PIK3IP1, PIM1, PIMREG, PIN1, PINK1, PKMYT1, PLA2R1, PLAT, PLAU, PLAUR, PLD1, PLD3, PLEKHA4, PLEKHA7, PLEKHG4B, PLEKHH2, PLK1, PLK3, PLK4, PLOD1, PLOD3, PLSCR4, PMAIP1, PMEL, PMEPA1, PML, PMM2, PNLIPRP3, PNPLA7, PNPT1, POC1A, POC5, PODXL, POFUT2, POGLUT1, POLA1, POLD1, POLE2, POLQ, POSTN, POT1, POU5F1, PPARA, PPARD, PPARG, PPARGC1A, PPARGC1B, PPBP, PPFIA1, PPIF, PPIH, PPL, PPM1D, PPM1H, PPP1R15A, PPP1R3C, PPP3CC, PPP5C, PRC1, PRDX1, PRDX2, PRDX4, PRELP, PRICKLE2, PRIM1, PRIM2, PRKAA1, PRKAA2, PRKAB2, PRKCD, PRKCH, PRKDC, PRKN, PRMT1, PRMT5, PRNP, PROCR, PRODH, PROSER1, PRPF19, PRPF38A, PRR11, PRRT2, PRRT3, PRSS22, PSAP, PSEN1, PSG1, PSG2, PSMB8, PSMC3IP, PSME4, PSMG1, PSRC1, PTBP1, PTCH1, PTCHD4, PTEN, PTGDS, PTGER2, PTGER4, PTGS2, PTHLH, PTK2, PTK7, PTMA, PTN, PTP4A3, PTPRE, PTPRG, PTPRM, PTPRR, PTPRZ1, PTTG1, PTX3, PURB, PVR, PXDN, QPCT, RAB11FIP5, RAB1A, RAB39B, RAB3B, RAB40B, RAB6B, RAB7A, RAB9B, RAC1, RACGAP1, RAD51, RAD51AP1, RAF1, RALGDS, RALGPS1, RALY, RAMP1, RAN, RAPGEF3, RAPGEF4, RARRES2, RASD1, RASEF, RASSF5, RB1, RBL1, RBL2, RBM38, RBM39, RBPMS2, RBX1, RCAN1, RDH11, RDX, RECQL4, RECQL5, REEP2, RELA, REPS2, RFC3, RFC4, RFC5, RFTN1, RGCC, RGMB, RGN, RGS2, RGS3, RGS4, RHBDF2, RHBDL1, RHNO1, RHOA, RHOB, RHOU, RMDN2, RMI1, RMI2, RNASEH2A, RNASEH2B, RNASEL, RND3, RNF128, RNF138, RNF144A, RNF144B, RNF152, RNF213, RNF7, RNFT2, ROBO2, RORA, RPA2, RPE65, RPF2, RPL22L1, RPLP1, RPS28, RPS29, RPS6KA6, RPS6KB1, RPS9, RRAD, RRAGD, RRAS, RRM2, RRM2B, RRS1, RSAD2, RSL1D1, RTTN, RUMY2, RUNDC3B, RUNX1, RUNX2, RUVBL1, RUVBL2, RXRA, S100A13, S100A16, S100A4, S1PR1, S1PR3, S1PR5, SAA1, SAA2, SACK1D, SALL3, SAMD12, SAMD4A, SAMD9L, SAPCD2, SAT1, SATB1, SCARA3, SCARA5, SCARB1, SCARF1, SCD, SCD5, SCLY, SCML2, SCNN1D, SDC1, SDF2, SEC14L1, SEL1L3, SEMA3C, SEMA6D, SENP5, SENP7, SERPINA1, SERPINA3, SERPINA4, SERPINB2, SERPINE1, SERPINF1, SERPINI1, SETD3, SEZ6L2, SFR1, SGK1, SGO1, SGO2, SGPP2, SGSH, SH2D3A, SH2D3C, SH3PXD2A, SH3TC1, SHB, SHC1, SHC2, SHCBP1, SHISA3, SHMT2, SIN3B, SIPA1L2, SIRT1, SIRT2, SIRT3, SIRT6, SIRT7, SIX1, SKA1, SKA3, SKIL, SKP2, SLC12A4, SLC15A2, SLC16A1, SLC16A3, SLC17A5, SLC1A3, SLC20A1, SLC25A20, SLC25A29, SLC25A4, SLC25A5, SLC26A2, SLC29A3, SLC2A1, SLC2A10, SLC2A12, SLC2A6, SLC31A2, SLC35E1, SLC38A2, SLC39A14, SLC44A2, SLC48A1, SLC4A11, SLC52A1, SLC6A15, SLC6A6, SLC6A8, SLC7A7, SLC7A8, SLC9A1, SLC9A3, SLC9A7, SLCO2B1, SLFN11, SLMAP, SLN, SMAD3, SMARCA4, SMARCB1, SMARCD1, SMC4, SMC5, SMC6, SMG1, SMIM3, SMO, SMPD3, SMTN, SMURF2, SMYD3, SNAI1, SNAI2, SNCA, SNTB1, SOBP, SOCS1, SOCS3, SOD1, SOD2, SOD3, SORBS1, SORBS2, SORBS3, SORL1, SOX2, SOX9, SP110, SPAG5, SPARC, SPATA18, SPC24, SPC25, SPDL1, SPECC1L, SPHK1, SPIN4, SPINT1, SPIRE2, SPOCK1, SPON2, SPP1, SPRED1, SPRY1, SPRY2, SPRYD3, SPTAN1, SPTBN1, SPTBN2, SQLE, SQSTM1, SRC, SREBF1, SRF, SRGN, SRI, SRPX, SRPX2, SRRT, SRSF10, SRSF2, SRSF3, SSC5D, SSRP1, ST6GALNAC2, ST6GALNAC3, ST8SIA5, STAT1, STAT3, STAT5A, STAT5B, STAT6, STC1, STEAP3, STIL, STK11, STK24, STMN1, STUB1, STX12, STX4, SUCLG2, SULF2, SUMO1, SUMO2, SUV39H1, SVEP1, SVIL, SYK, SYNE1, SYNE2, SYNE3, SYNPO, SYNPO2L, SYT7, SYTL2, SYTL4, TACC1, TACC3, TACSTD2, TADA3, TAGLN, TAGLN2, TAP1, TAP2, TAPBPL, TBC1D9, TBX2, TBX21, TBX3, TCF12, TCF19, TCF21, TCF4, TCP11L2, TEDC1, TEK, TENM2, TERF2, TERT, TET1, TFAP2A, TFAP4, TFEB, TFPI2, TGFB1, TGFB2, TGFB3, TGFBI, TGFBR1, TGFBR2, TGFBR3, TGIF1, TGM1, TGM2, THBD, THBS1, THBS2, THBS3, THBS4, THEM6, THOC6, THRB, TIA1, TIAM1, TICRR, TIMELESS, TIMP1, TIMP2, TINAGL1, TIPE1, TIPE3, TIPIN, TK1, TLCD2, TLL2, TLR2, TLR3, TLR4, TM4SF1, TMED2, TMED3, TMEM132A, TMEM178A, TMEM229B, TMEM59L, TMEM86A, TMPO, TMSB15A, TMSB4X, TMT1A, TNC, TNF, TNFAIP3, TNFRSF10B, TNFRSF10C, TNFRSF10D, TNFRSF1A, TNFRSF21, TNFSF10, TNFSF11, TNFSF13B, TNFSF15, TOMM20, TOP2A, TOPBP1, TOX, TOX2, TP53, TP53BP1, TP53I3, TP53INP1, TP53INP2, TP63, TP73, TPBG, TPD52L1, TPK1, TPM1, TPM2, TPRKB, TPX2, TRA2B, TRABD2A, TRAF1, TRAF6, TRAIP, TRANK1, TRDMT1, TRIB1, TRIB2, TRIB3, TRIM22, TRIM29, TRIM45, TRIM9, TRIP13, TRMT61A, TROAP, TRPM8, TSC22D3, TSLIG3A, TSPAN10, TSPAN13, TSPAN5, TSPAN9, TSPYL2, TTC27, TTC29, TTK, TTN, TUBA1A, TUBA1C, TUBB1, TUBB2A, TUBB4B, TWIST1, TWIST2, TXNDC16, TXNDC5, TXNIP, TXNRD1, TYMS, UACA, UBA7, UBD, UBE2C, UBE2I, UBE2S, UBE2T, UBR3, UCK2, UCP2, UCP3, UHRF1, ULBP1, ULBP2, UPP1, USP1, USP16, USP28, VAMP3, VAPA, VASH1, VASP, VAV3, VBP1, VCAN, VCL, VEGFA, VEZF1, VGF, VIM, VIPR1, VRK1, VSNL1, VWCE, VWF, WARS1, WASF2, WDR12, WDR17, WDR26, WDR37, WDR62, WDR82, WIPI2, WNK3, WNT2, WNT3, WNT4, WNT5A, WRN, WWTR1, XAF1, XBP1, XIRP2, XPO1, XRCC2, XRCC4, XRCC5, XRCC6, YAP1, YBX1, YPEL2, YPEL3, ZBTB17, ZBTB7A, ZBTB7C, ZC3H12A, ZC3H12C, ZDHHC1, ZEB1, ZEB2, ZFAND2A, ZFP36, ZFP36L1, ZFP36L2, ZMAT3, ZMYND11, ZNF107, ZNF202, ZNF22, ZNF365, ZNF395, ZNF519, ZNF695, ZNFX1, ZPR1, ZSCAN18, ZSCAN5A, ZWILCH, ZWINT, ZXDB, ZYX
Column: 41392_2025_2279_MOESM9_ESM.xlsx-SeneQuest_genes-Gene_Symbol

Genes (106): ACADVL, ACLY, ACTA2, ADAMTSL3, ARHGDIB, ARL4A, ATF5, ATG9A, ATP6V1F, BCAT1, BMP4, BOK, C1RL, CCL5, CCL8, CCND2, CDC50A, CDIP1, CERS5, CFI, CHEK2, CITED4, CLIP3, CLTB, COL15A1, COL6A1, COL6A2, CRIM1, CSPG4, CXCL16, CXCL6, EBI3, ENO2, EPSTI1, ERBB2, ERN1, F10, FGF2, FICD, FLNC, FSTL3, GADD45G, GOLGA8A, GPR155, HBP1, HGSNAT, HLA-A, HSPA4L, IFI30, IFIT2, IGFBP5, IL1RAP, INHBB, ITGB8, KDM5B, LAT2, LMCD1, MAP2K2, MAPKBP1, MFAP5, MFSD6, MICA, MMP12, MMP7, MYL1, NAPA, NFASC, NLRP3, NOX4, NPM1, PABPN1, PEBP1, PLEKHH2, PRKAB2, PRRT3, PSEN1, PSG2, PTPRE, PTPRM, RAMP1, RB1, RBPMS2, RGMB, RNF144B, SCARF1, SEL1L3, SEMA3C, SIN3B, SLC2A1, SLC2A12, SLC31A2, SLC48A1, SLC4A11, SLC6A15, SLC7A8, SORBS2, SRRT, SVEP1, TGFBI, TGFBR3, TNFRSF10C, TNFRSF1A, TRPM8, TSPYL2, VCAN, WNT3
Column: 41392_2025_2279_MOESM9_ESM.xlsx-100_Random_UP-List_1_UP

Genes (108): ABCA12, ACP3, ALPL, ANGPTL4, APOE, ARSG, ATG9A, ATP6V0A1, ATRX, BMP4, BNIP3L, BTBD10, CA11, CALU, CAMK2B, CCL11, CCL8, CDC42, CERS5, CLSTN2, CMKLR2, CNOT12, CREG1, CRELD1, CRIM1, CRYAB, CXCL9, CYP1B1, DCBLD2, DDIT4, DNAI3, DOCK8, DRAXIN, EHF, EML6, F10, F11R, FASLG, FGF2, FLVCR2, GAA, GADD45G, GBA1, GHR, GOLGB1, GOT1, GPR155, GPRC5A, HIVEP3, HSPB8, IFI16, IFI44L, IFI6, IL15, ING1, INSIG1, ITGB3, JAG2, KEAP1, KLHL3, KRAS, LEP, LGI2, MFN2, MMD, MMP9, MPZL1, MVP, MXD4, NOX4, NPPC, NPTXR, OLR1, OPTN, OTUD1, PABPN1, PLOD1, PPP3CC, PRDX4, RAB39B, RAB6B, RAMP1, RGMB, RHBDF2, RHBDL1, RMDN2, RNF144B, RNF152, SCARA5, SEL1L3, SENP5, SERPINF1, SLC52A1, SLCO2B1, SLN, SREBF1, STX12, TACSTD2, TMEM86A, TNFRSF10B, TNFSF15, TP73, TRIB3, TRIM22, TTC29, VCL, VWF, WDR26
Column: 41392_2025_2279_MOESM9_ESM.xlsx-100_Random_UP-List_2_UP

Genes (107): ABCC3, ACER2, AGAP3, AGRN, AKAP12, AOX1, ASIC3, ATR, B3GAT1, BEAN1, BEGAIN, BRAF, C1R, C3, CAST, CCL2, CCL8, CCN1, CDC50A, CDKN2B, CDKN2D, CITED4, CLIP3, CNTNAP1, COL4A1, COL4A5, CRIM1, CRYAB, CSF1, CSRP1, CST3, CTSD, CTSH, CXCL11, DDX49, DOCK8, EDN1, ENDOD1, EPSTI1, ESM1, EYS, FAS, FGF18, FICD, FLNC, FSTL3, GADD45A, GOLGB1, ICAM5, IL18, IL1A, IRF7, ITGA7, KRAS, LCAT, LDAF1, LDLR, LTBP1, MAPK11, MAPK14, MFAP5, MICA, MT2A, NCF2, NINJ1, NOL3, NPPA, NPTXR, NUP210, NUPR1, PARP9, PCSK1N, PDLIM5, PEBP1, PIK3IP1, PLAUR, PLEKHH2, PML, PRKCH, PSG1, PTCHD4, PTPRM, RAB9B, RSAD2, SCD5, SEMA6D, SERPINI1, SETD3, SLC7A7, SLN, SPIRE2, STAT1, TAP1, TBC1D9, TGFBR1, TGFBR3, THBS1, THEM6, TIAM1, TNF, TP53BP1, TRAF1, TSLIG3A, TSPYL2, ULBP2, VCAN, ZSCAN18
Column: 41392_2025_2279_MOESM9_ESM.xlsx-100_Random_UP-List_3_UP

Genes (107): ABCA1, ADTRP, ATOSB, ATR, BCL2, BCL2L2, BST2, C1RL, CBX3, CCL5, CD177, CD44, CD63, CD99L2, CDC42BPG, CHEK2, CHRNA9, CMKLR2, CMYA5, CRLF1, CSF2, CTSB, CXCL14, DDIT3, DHCR24, DKK1, DMKN, DRAXIN, ECHDC2, EDN1, EFEMP1, EPSTI1, ERG, ETNK1, FASLG, FBLN5, FICD, FNDC3B, FSTL3, GAA, GABRQ, GADD45B, GAMT, GDNF, GOLGA8A, GRN, HLA-E, HSPA9, IL23A, INPPL1, IRF2BP2, JDP2, KLHL24, KRT17, LARP6, LGALS3BP, MAPK3, MAPKBP1, MCOLN1, MMP10, MMP12, MMP2, MUC1, MXD4, NECTIN4, NFE2L3, NOTCH1, NOTCH3, P4HA2, PADI2, PBXIP1, PDLIM4, PI3, PLEKHA7, PRKN, PROCR, PRRT2, PRSS22, PSAP, RAB40B, RAF1, RASD1, SCARA3, SCARF1, SCD5, SERPINA1, SETD3, SGSH, SHC2, SLC6A8, SMAD3, SOD1, SQSTM1, SRPX, SULF2, SVEP1, SYNPO, TENM2, TGFB1, THBD, THBS2, TNFRSF21, TNFSF15, TP53INP2, TP73, VGF, WARS1
Column: 41392_2025_2279_MOESM9_ESM.xlsx-100_Random_UP-List_4_UP

Genes (107): ACOT7, ACSL1, ADCY6, ALDH3A1, ALOX15B, ANGPT2, ANKRD1, ARHGDIB, ASB2, ATP2A2, ATP6V0A4, ATRX, BAK1, BMP4, C3, CASKIN1, CASP10, CCL2, CDC50A, CELSR3, CHODL, CLIC3, CLIP3, CLSTN2, CMYA5, CNIH3, COL12A1, COL15A1, COL4A2, CRELD1, CSF3, CXXC4, CYP26B1, DNAI3, ERBB2, FADS3, FHL2, FSTL3, GADD45G, GALNT10, GALNT18, GLRB, HBP1, HLA-DMA, HSPB7, HSPG2, HTR1D, ICAM5, IFIT2, IGF1R, ITPR1, KIAA0513, KLHL21, KRT7, LAT2, LCP1, LDLR, LRP1, MICA, MMP15, MMP24, MRC2, MSLN, MYH9, MYO1D, NAGK, NLRP3, NMRK1, NUPR1, OLFML2A, OTUD1, PBXIP1, PCSK5, PDXK, PHLDB1, PLD1, PLD3, PPP3CC, PRKN, PRSS22, PSEN1, RBPMS2, RRAS, RUNDC3B, SCARB1, SKIL, SLC17A5, SMAD3, SMYD3, SPHK1, SPOCK1, STAT1, TAGLN, TGFBR2, THBD, THBS3, TIAM1, TLL2, TNFRSF1A, TOMM20, TP73, TSPYL2, UBA7, ULBP1, WDR37, ZC3H12C, ZYX
Column: 41392_2025_2279_MOESM9_ESM.xlsx-100_Random_UP-List_5_UP

Genes (106): ACER2, ACTN1, ADAMTS4, ADM2, AKR1B1, ATM, ATOSA, ATP6V0A4, BHLHE41, BMP7, CASKIN1, CBX3, CCL11, CCL7, CD177, CD63, CHEK2, CHODL, CLDN1, CMYA5, COLEC12, CXCL1, CYP1B1, DCBLD2, DDR2, DSE, EFHD1, EHD2, EML6, EPSTI1, F10, FGFR2, FSTL3, GNAO1, GPNMB, GPR155, GRK4, H2AX, HES2, HSPB8, IFI16, IFI30, IFI44, IGFBP2, IL12A, IL15, IL1RN, IL2, IRF5, ITGB1, ITGB4, KRT7, LMNA, MAP1LC3A, MAPKBP1, MDGA1, MICB, MMP1, MMP7, MR1, MYOZ2, NPPA, OAS1, OTUD1, PABPN1, PERP, PLA2R1, PLOD1, PLOD3, PNPT1, PRKN, PRRT3, PSG2, RASD1, RNF152, RUNX2, SENP5, SGSH, SLC12A4, SLC6A8, SLC9A7, SORBS2, SPHK1, STX4, TACSTD2, TGM1, THBD, TIAM1, TMEM178A, TNF, TNFRSF21, TP53I3, TP73, TPM2, TRPM8, VAV3, VIPR1, VWF, XIRP2, ZBTB7C, ZC3H12A, ZC3H12C, ZDHHC1, ZMAT3, ZNF365, ZSCAN18
Column: 41392_2025_2279_MOESM9_ESM.xlsx-100_Random_UP-List_6_UP

Genes (106): ABCA8, ACLY, ACP3, ADAM17, ANGPTL2, ANXA3, APOL1, ARHGAP24, ARHGEF16, ATP6V1H, BCAT1, BCORL1, BMP7, BST2, CCL2, CCL3, CDC50A, CDKN2A, CDS2, CES3, CHRNA9, CMYA5, COL12A1, COL4A2, COX17, COX6A2, CPT1C, CTSS, CYGB, DNASE2, DST, EIF4A2, ENPP4, ERN1, EYA2, FAM177A1, FBXO32, FGFR3, GBA1, GLRB, GRK4, GSN, HADHA, HAVCR2, HEG1, HHEX, HSPB1, IGF2, IGFBP5, IGFBP7, IL18, IL23A, IL32, IRF5, JUNB, KLHL21, KLHL5, KMT5A, LMCD1, LRRC32, MAP2, MATN2, MEGF6, MFN1, MR1, MYH9, NFAT5, NPEPPS, OLR1, OTUD1, PLAU, PMEL, PMEPA1, PRDX1, PROCR, PSAP, RAC1, RAMP1, RHBDL1, RNF7, RRAD, RRM2B, S100A16, SCARA5, SEMA6D, SERPINA3, SERPINI1, SLC2A10, SLC2A12, SLC9A3, SLCO2B1, SPARC, STAT1, SYK, SYTL4, TACSTD2, TFAP2A, TGFBR3, TGM2, THBD, THEM6, TOMM20, UBA7, UBR3, XBP1, ZMAT3
Column: 41392_2025_2279_MOESM9_ESM.xlsx-100_Random_UP-List_7_UP

Paper: PMC12185702 (part 2 of 8)
